Gene lists read by software from the paper's tables and supplementary files (Rummagene). Names were converted to human gene symbols, whatever the organism studied; row order is not kept.

Genes (6): BLM, FANCL, MCM7, BRCA1, GAPDH, WRN
Column: tcr-14-03-2078.nxml-Table_1-Gene

Paper: PMC11985179
